Paper: PMC6135550
Source: Rummagene, which extracts columns of genes from supplementary tables. Genes are given as human symbols even where the study used another organism, and not in the table's order.

Column: aat7828_Tables_S1_and_S2.xlsx-TABLE_2-genes
Caption: http://advances.sciencemag.org/cgi/content/full/4/9/eaat7828/DC1
Genes (1676): AAGAB, ABCA1, ABCA3, ABCA7, ABCB8, ABCB9, ABCC1, ABCC10, ABCC3, ABCD1, ABCF3, ABCG1, ABHD6, ABR, ABRAXAS2, ACADVL, ACKR3, ACOT1, ACOT11, ACOT6, ACSF3, ACSL5, ACTA2, ACTG1, ACTN4, ACTR10, ACTR3, ACTR3B, ADAM10, ADAM8, ADAMTS10, ADAMTS12, ADAMTS7, ADAMTSL4, ADCY3, ADCY7, ADCYAP1R1, ADD1, ADGRA1, ADGRE1, ADGRG1, ADGRL4, ADIPOR1, ADIPOR2, ADM, ADORA2B, ADRB2, ADSS1, AEBP2, AEN, AFF3, AFF4, AGA, AGO4, AHRR, AIDA, AIM2, AK1, AKAP12, AKAP13, AKIP1, AKT3, ALDH1L1, ALDH3B1, ALDH6A1, ALG5, ALKBH3, ALKBH6, ALOX5AP, AMDHD2, AMZ2, ANGPTL4, ANKDD1B, ANKRD42, ANO1, ANO10, ANTXR2, ANXA2, ANXA7, ANXA8, AP1G2, AP1S3, AP2S1, AP3S1, AP5B1, APAF1, APEH, APLF, APLP1, APOBR, AQP1, ARAP1, ARAP3, ARC, AREG, AREL1, ARFIP1, ARG2, ARHGAP1, ARHGAP15, ARHGAP23, ARHGAP25, ARHGAP27, ARHGAP30, ARHGAP31, ARHGAP45, ARHGAP9, ARHGDIB, ARHGDIG, ARHGEF19, ARHGEF40, ARHGEF5, ARHGEF6, ARHGEF9, ARIH1, ARL2, ARL4C, ARNT2, ARPC1B, ARPC3, ARPC4, ARPC5, AS3MT, ASB17, ASB4, ASGR1, ASPHD2, ATF3, ATF6, ATF7IP2, ATG10, ATG13, ATG4B, ATG9B, ATOH8, ATP1B1, ATP5PF, ATP6AP1, ATP8B4, AXL, B3GAT3, B3GLCT, B3GNT2, B3GNT5, B4GALT1, B4GALT7, BACE1, BAD, BAG3, BAHCC1, BASP1, BATF, BAX, BBIP1, BCAP31, BCAS3, BCKDHA, BCKDHB, BCL2, BCL2L1, BCL2L13, BCL6B, BCL9, BCL9L, BCR, BDH1, BET1L, BEX1, BEX2, BFAR, BGN, BHLHE22, BIN3, BLOC1S2, BLZF1, BMP2, BMP8A, BNC1, BPHL, BPTF, BRK1, BRMS1L, BRWD1, BSCL2, BSPRY, BTAF1, BTC, BTD, BTK, C1GALT1C1, C1QL3, C1QTNF1, C3AR1, C5AR1, CACNB3, CACNG7, CACNG8, CACUL1, CADM1, CALHM2, CAMK1, CAMK2A, CANT1, CAPG, CAPN1, CAPN2, CAPN5, CAPNS1, CARHSP1, CASP8, CAST, CATSPERZ, CBLB, CBR1, CC2D2A, CCBE1, CCDC40, CCDC91, CCK, CCM2, CCN2, CCND1, CCND3, CCNE1, CCNG1, CCNG2, CCNY, CCT4, CD24, CD248, CD276, CD300LB, CD302, CD37, CD38, CD48, CD53, CD80, CD81, CD82, CD93, CD99L2, CDC37, CDC42SE1, CDC50A, CDC73, CDH26, CDIPT, CDK18, CDK5, CDKN1A, CDKN2A, CDKN2B, CDON, CEBPA, CELSR2, CEMIP2, CENPV, CEP112, CEP120, CEP164, CEP20, CEP250, CERCAM, CERS4, CERS5, CERT1, CFAP43, CGGBP1, CGREF1, CHCHD10, CHCHD6, CHD5, CHD6, CHMP1A, CHMP1B, CHMP2B, CHMP3, CHMP4B, CHPF, CHST1, CHST10, CHST11, CHST12, CHST14, CHST2, CHURC1, CISD1, CKB, CLCN4, CLDN1, CLDN7, CLEC16A, CLEC2D, CLEC4D, CLEC4E, CLIP3, CLMN, CLMP, CLN3, CLN5, CLPTM1L, CMAS, CMTM3, CNDP2, CNN2, CNNM2, CNP, CNPY2, CNPY3, CNPY4, COG7, COL11A1, COL16A1, COL18A1, COL7A1, COMMD3, COMMD6, COPG1, COPZ2, COQ2, COQ8A, CORO1A, CORO1B, COX18, COX7A2L, CP, CPA2, CPQ, CPT1A, CPT1C, CRABP1, CRABP2, CREB3L1, CREB3L2, CREBBP, CREG1, CRIP1, CRIP2, CRLF1, CRLF2, CRTAP, CRYAB, CRYBA4, CSF1R, CSF2RA, CSF2RB, CSGALNACT1, CSK, CSNK1G2, CSNK1G3, CSPG4, CSRP1, CST6, CTBP1, CTH, CTHRC1, CTSB, CTSD, CTSF, CTSH, CTSL, CTSO, CTSS, CTSW, CUL2, CUX1, CXADR, CXCL12, CXCL14, CXCL16, CXXC5, CYB561A3, CYB5A, CYB5R3, CYBA, CYFIP1, CYP11A1, CYP1A1, CYP1B1, CYP27A1, CYP46A1, CYTH2, CYTH4, DAB2, DAGLA, DAP, DAPK1, DBN1, DBNL, DCAF7, DCP1B, DCUN1D4, DCXR, DDAH2, DDIAS, DDIT4L, DDN, DDX3Y, DDX46, DDX5, DDX54, DECR1, DEGS1, DENND2D, DENND3, DGCR2, DHRS11, DHX40, DIAPH2, DIP2A, DISP1, DIXDC1, DKK3, DLG4, DLK1, DLK2, DLX2, DNAJA2, DNAJA4, DNAJB11, DNAJB5, DNAJC10, DNAJC3, DOCK2, DOCK3, DOCK8, DOK1, DOK2, DPM1, DPP8, DSEL, DSP, DSTN, DTNBP1, DUSP5, DUSP6, DYNC2I1, DYNC2LI1, DYNLL1, DYNLRB1, DYNLT3, DYRK3, DYSF, DZIP1, ECM1, EDA, EDA2R, EDIL3, EFEMP1, EGR3, EHD3, EHHADH, EI24, EIF2AK1, EIF2AK3, EIF2B2, EIF2D, EIF3F, ELAC1, ELK3, ELL2, ELMO1, ELMO2, EMC3, EMILIN1, EMILIN2, EML1, EMP3, ENG, ENPP4, EPAS1, EPB41L1, EPHX1, EPN1, ERCC5, ERGIC2, ERGIC3, ERLEC1, ERLIN2, ESX1, EVA1A, EXOC2, EXOC3, EXOC4, EXOC6B, EXOSC5, EXT2, EXTL3, F11R, F2RL1, F8, FABP3, FABP7, FAF2, FAH, FAM120B, FAM20C, FAM32A, FANCC, FAR1, FAT4, FBF1, FBLIM1, FBLN1, FBLN2, FBLN5, FBRS, FBXL20, FBXO9, FBXW4, FCER1G, FES, FEZ1, FGD4, FGD6, FGF13, FGFRL1, FHIP1B, FIBP, FICD, FKBP11, FKBP14, FKBPL, FKRP, FLI1, FLNA, FLOT2, FLRT2, FLVCR2, FMNL1, FNDC3A, FNDC3B, FOXL2, FOXRED2, FRYL, FUCA1, FUCA2, FUNDC1, FUOM, FUT4, FUT8, FXYD5, FYB1, FYTTD1, FZD3, FZD6, FZD8, GADD45G, GALK2, GALNT1, GALNT10, GALNT11, GALNT2, GAS6, GATA3, GATAD2A, GATD1, GBP2, GBP7, GCC2, GCHFR, GCNT1, GCNT2, GDI1, GEMIN7, GFRA4, GGA1, GGH, GIMAP1, GJB3, GJB4, GJB5, GLG1, GLIPR2, GLMP, GLRX, GLRX2, GLT8D2, GMPR, GNAI2, GNB4, GNG10, GNG11, GNGT2, GOLGA2, GOLGA5, GPC1, GPC2, GPM6B, GPR135, GPR149, GPR153, GPR176, GPR180, GPR65, GPRASP3, GPX3, GPX7, GRB10, GRB14, GREM2, GRIA3, GRK5, GRPEL1, GSDMD, GSK3B, GSN, GSPT1, GSTK1, GSTM2, GSTM4, GTF2IRD2, GTPBP10, GUCA1A, GUCY1A2, H2AZ2, H6PD, HAGHL, HAO1, HAS2, HAUS7, HCLS1, HDAC11, HDAC3, HDAC8, HDDC3, HDLBP, HEBP1, HEBP2, HEPH, HHAT, HHEX, HIKESHI, HIP1, HK3, HMG20B, HMGA2, HNMT, HOXA11, HOXB3, HOXB4, HOXB9, HPCAL1, HPS1, HS6ST2, HSBP1, HSD17B11, HSD3B7, HSPA1A, HSPA2, HSPA4, HSPB1, HSPG2, HTRA3, HUNK, HYAL2, HYKK, ICAM1, ICE2, ICOSLG, ID3, IDO1, IER3IP1, IFI27, IFITM1, IFITM2, IFITM3, IFNAR1, IFNGR2, IFT22, IFT25, IFT27, IFT43, IGF1R, IGF2BP1, IGF2R, IGFBP4, IGSF8, IKBKE, IKZF1, IL10RB, IL18R1, IL18RAP, IL2RG, IL36R, IL4R, ILK, ILKAP, INA, INF2, INHBB, INKA1, INPP5D, INTS7, IQSEC1, IRAG2, IRAK1, IRAK2, IRAK3, IRF2BPL, IRGM, ISCU, ISYNA1, ITGA3, ITGA4, ITGA5, ITGB1, ITGB2, ITGB5, ITM2B, ITM2C, JAG2, JAM2, JARID2, JKAMP, JOSD2, KANK2, KANK3, KANSL2, KAT7, KCNAB1, KCND1, KCNF1, KCNK1, KCNK2, KCNK6, KCNN4, KCTD10, KCTD11, KCTD2, KCTD21, KCTD5, KDM5B, KDM5D, KDR, KDSR, KIF3A, KIF5C, KIFBP, KIZ, KLF10, KLF13, KLHL22, KLHL25, KLHL6, KLK8, KLRG1, KREMEN1, KRR1, KRT18, L1CAM, LAMP2, LAPTM5, LASP1, LCMT2, LCP1, LDB3, LDHB, LDLRAD4, LEF1, LEFTY1, LEPROT, LGALS1, LGALS3BP, LGR6, LHX2, LHX9, LIMA1, LMAN2, LMAN2L, LMBRD1, LMNA, LMO1, LOX, LOXL3, LPAR4, LPCAT1, LPCAT2, LPCAT3, LPGAT1, LPL, LPXN, LRIG3, LRP1, LRP10, LRP11, LRPAP1, LRRFIP1, LRRK1, LSR, LTBP1, LTBP2, LTBR, LTC4S, LXN, LY6E, LY9, LY96, M6PR, MAB21L2, MACROH2A2, MAGOHB, MAN1C1, MAN2A1, MAN2A2, MAN2B2, MAP1A, MAP2K3, MAP7D1, MAP9, MAPDA, MAPK13, MAPK3, MAPKAPK3, MAPRE3, MARCHF2, MARCHF3, MARVELD1, MASP1, MAT2B, MBD5, MBP, MCAM, MCFD2, MCTP2, MCTS1, MDM2, MED10, MED28, MEF2A, MEF2D, MEGF10, MEGF11, MEGF8, MESD, MEST, MFAP2, MFAP5, MFN2, MFSD6, MGA, MGAT1, MGAT4A, MGAT5, MGRN1, MGST2, MGST3, MICAL1, MICAL2, MICU2, MIEF2, MITF, MKKS, MLF2, MLH3, MLPH, MMD, MMP13, MMP19, MMP2, MN1, MNT, MPDU1, MPPE1, MPRIP, MPV17, MPV17L, MPZL2, MPZL3, MRGPRE, MRPL33, MRPL39, MRPS6, MRTFA, MSRB1, MSRB2, MSX2, MTCH1, MTMR14, MTPN, MTURN, MVP, MXD1, MXD4, MYG1, MYH10, MYH9, MYL12A, MYL12B, MYL4, MYL9, MYLIP, MYO10, MYO18A, MYO1C, MYO1D, MYO1E, MYO1G, MYO5C, MYOF, MYPOP, MZT1, NAA60, NAB1, NAB2, NACC2, NADK, NAGK, NAGLU, NAP1L2, NAPG, NAV1, NAXE, NBL1, NBR1, NCBP2, NCEH1, NCF2, NCK1, NCKAP1L, NCOR1, NDFIP1, NDN, NDRG2, NDRG4, NDUFA1, NDUFA2, NDUFA3, NDUFS6, NDUFV3, NECTIN3, NEFL, NEFM, NEK8, NEK9, NENF, NFATC1, NFATC2, NFATC4, NFIA, NGEF, NGLY1, NHERF2, NHLRC1, NIBAN1, NIBAN2, NID1, NINJ1, NIPA1, NIPA2, NKD2, NLGN2, NLRC3, NLRX1, NMB, NME4, NMT1, NOL3, NOSTRIN, NPC2, NPHP1, NPNT, NPR2, NPTN, NPTX1, NR1H2, NR2F6, NRBP1, NREP, NRP1, NRROS, NRXN2, NSD1, NSDHL, NSG1, NT5C, NT5E, NUB1, NUCB1, NUDT16, NUMBL, NUP210, NUS1, NXN, OCSTAMP, OLFM1, OLFML2B, OMA1, OPTN, ORAI2, ORAI3, OS9, OSBPL11, OSBPL2, OSBPL3, OSBPL5, OTUD5, OTUD7B, OXSM, P2RX5, P2RX7, P2RY14, P3H3, P4HA3, P4HTM, PADI2, PAFAH1B3, PAK1, PALLD, PANX1, PAPSS2, PARP14, PARVG, PAX6, PCBD2, PCDH19, PCSK7, PCSK9, PCTP, PDCD4, PDCD6, PDCD6IP, PDCL3, PDE8A, PDGFA, PDIA3, PDK2, PDK4, PDLIM1, PDLIM4, PDXDC1, PEAK1, PEAR1, PEG10, PEG3, PERP, PEX11B, PEX7, PF4, PFDN1, PFDN5, PGF, PGGHG, PGLS, PHC2, PHETA2, PHF1, PHF20, PHLDA3, PHOX2A, PHTF1, PHYH, PI4K2A, PID1, PIGK, PIGP, PIGQ, PIGS, PIGU, PIH1D1, PIK3IP1, PINK1, PIP4K2B, PIP5K1C, PIR, PITPNA, PIWIL4, PJA2, PKD1, PKIG, PKM, PKP1, PKP2, PLA2G15, PLA2G7, PLAC8, PLBD2, PLCD1, PLD1, PLD3, PLD6, PLEC, PLEK, PLEKHA2, PLEKHG2, PLEKHM3, PLGRKT, PLP1, PLPP3, PLS3, PLSCR2, PLSCR3, PLXNA1, PLXNB2, PLXNC1, PLXND1, PMAIP1, PML, PMP22, PODXL, POFUT2, POGLUT1, POLD4, POLK, POMC, PON3, POR, PPARG, PPIB, PPIL2, PPM1F, PPP1R11, PPP1R26, PPP1R3B, PPP1R3D, PPP2R1B, PPP2R5C, PPP4R2, PPT1, PRAF2, PRDX5, PREB, PREPL, PRKAR1A, PRKAR1B, PRKCA, PRKCB, PRKCSH, PRKDC, PRKG1, PRNP, PRODH, PROS1, PRR5, PRRX2, PRSS2, PRUNE2, PRXL2B, PSAP, PSD3, PSD4, PSENEN, PSMA2, PSMA8, PSMF1, PSRC1, PSTPIP1, PTER, PTGES, PTGR3, PTGS1, PTOV1, PTP4A3, PTPDC1, PTPN18, PTPN6, PTPN9, PTPRC, PTPRF, PTPRN, PTS, PXN, PXYLP1, PYCARD, PYCR2, PYGL, PYHIN1, QPCT, QPCTL, QSOX1, RAB11B, RAB11FIP5, RAB19, RAB1B, RAB27A, RAB29, RAB2A, RAB39B, RAB3B, RAB3GAP1, RAB43, RAB4B, RAB7B, RABEP2, RABIF, RAC2, RALA, RAMP2, RAMP3, RANBP17, RAP1B, RAP1GAP2, RAP2A, RAP2C, RAPGEF3, RARRES2, RASA1, RASA3, RASA4, RASAL3, RASGRF1, RASGRP1, RASSF10, RASSF4, RASSF5, RASSF6, RBM47, RBPJ, RBPMS, RCSD1, RDH10, REEP1, REM2, REP15, RFTN1, RFTN2, RGL1, RGS1, RGS16, RGS17, RGS3, RGS5, RHBDL3, RHOD, RHOF, RHOG, RHOJ, RIN2, RINL, RIPK3, RIPOR2, RIPPLY3, RNF135, RNF144B, RNF149, RNF169, RNF181, RNF25, RNF41, RNF5, RP2, RPGR, RPL22, RPL22L1, RPP25, RPS20, RPS27L, RPS5, RPS6KC1, RRAGD, RRAS, RREB1, RSPH9, RSRC1, RTKN, RTN3, RUNX1, RUNX3, SALL2, SAMD9L, SAMSN1, SAR1B, SASH3, SCAMP2, SCAMP5, SCARF2, SCG5, SCN1B, SCYL1, SCYL3, SDC1, SDC3, SDF2, SDF4, SDHAF4, SDR39U1, SEC13, SEC16A, SEC22A, SEC22B, SEC23IP, SEC31A, SEC62, SEC63, SEL1L, SELENOF, SELENON, SELENOP, SEMA3E, SEMA4D, SEMA6D, SEMA7A, SEPTIN3, SEPTIN9, SERINC2, SERP2, SERPINE2, SERTAD1, SERTAD3, SESN3, SFMBT1, SFRP1, SFXN4, SGCB, SH3BGRL3, SH3BP4, SH3GLB1, SH3KBP1, SH3PXD2A, SHISA2, SHISA5, SHOC2, SHROOM2, SHTN1, SIPA1L1, SIPA1L2, SIRPA, SIRT5, SLC12A6, SLC15A3, SLC16A7, SLC17A5, SLC25A11, SLC25A12, SLC25A14, SLC25A45, SLC2A10, SLC2A13, SLC2A3, SLC2A8, SLC2A9, SLC30A9, SLC35A2, SLC35A5, SLC35B1, SLC35B2, SLC35B4, SLC35D2, SLC35E1, SLC35E4, SLC35F2, SLC36A4, SLC37A2, SLC39A14, SLC39A3, SLC39A7, SLC40A1, SLC41A3, SLC43A2, SLC43A3, SLC44A1, SLC44A2, SLC45A3, SLC4A2, SLC5A3, SLC66A3, SLC67A1, SLC67A2, SLC6A12, SLC7A3, SLC7A4, SLC7A7, SLC9A6, SLCO2A1, SLCO3A1, SLIT3, SLU7, SMAD7, SMARCA1, SMARCD3, SMDT1, SMOC2, SMOX, SMPD1, SMPDL3A, SMYD2, SNAP29, SNAP47, SNRK, SNRPB2, SNTA1, SNX15, SNX19, SNX24, SNX3, SNX33, SNX4, SNX7, SNX9, SOCS5, SOD3, SORBS3, SORL1, SORT1, SP100, SPATA24, SPATA6, SPECC1L, SPG7, SPI1, SPINK2, SPINT1, SPINT2, SPNS2, SPR, SPRED3, SPTLC2, SRA1, SRD5A3, SREBF1, SRGN, SRP14, SRP72, SRPK2, SRSF3, SSBP3, SSH1, SSH3, ST3GAL1, ST3GAL2, ST3GAL3, ST3GAL5, ST6GAL1, ST7L, ST8SIA4, STAC3, STAG3, STARD10, STARD3, STAU2, STEAP2, STING1, STK24, STK26, STON2, STX12, STX2, STX5, STX7, STXBP1, STYK1, SUCO, SUGT1, SULF2, SUMF1, SVIP, SYK, SYNJ2, SYT12, SYTL1, SYTL2, TAF6, TAF9B, TAGLN, TAL1, TAOK3, TAP2, TAX1BP3, TBC1D10A, TBCB, TBCC, TBX3, TCAF1, TCEAL1, TCEAL8, TCF12, TCN2, TDRKH, TDRP, TESMIN, TEX15, TEX261, TFE3, TFEC, TFPI2, TGDS, TGFBI, TGFBR2, THBS1, THG1L, THRA, THY1, TIA1, TIAM2, TIMM17B, TIMP2, TIMP3, TINAGL1, TIPARP, TIPE2, TJAP1, TLE5, TM7SF2, TMBIM1, TMBIM6, TMED10, TMED8, TMEM14C, TMEM150A, TMEM165, TMEM18, TMEM214, TMEM231, TMEM37, TMEM39A, TMEM43, TMEM63A, TMEM9B, TMF1, TMLHE, TMSB4X, TMX1, TNF, TNFRSF10B, TNFRSF13B, TNFRSF1A, TNFRSF1B, TNFSF13B, TNIP1, TNNT2, TNRC6A, TNS1, TNS4, TOM1L2, TOMM20, TOP3B, TPCN1, TPCN2, TPD52L1, TPP1, TPRA1, TPST2, TRAF3IP2, TRAFD1, TRAM1L1, TRAM2, TRAPPC1, TRAPPC2L, TRAPPC3, TRAPPC6B, TRIB2, TRIM16, TRIM2, TRIM21, TRIM6, TRIM66, TRIM68, TRIP11, TRIP12, TRPA1, TRPV4, TSHZ1, TSNAX, TSPAN14, TSPAN17, TSPAN2, TSPAN3, TSPAN4, TSPO, TSPYL4, TTC17, TTC28, TTC3, TTC9, TTLL5, TTLL7, TTYH3, TUBB2B, TUBG2, TUT7, TXNDC15, TXNDC5, TXNL1, TXNL4A, TYK2, UBA1, UBA5, UBA7, UBAC2, UBASH3B, UBC, UBE2A, UBE2H, UBE2V1, UBE2V2, UBE2Z, UBE3B, UBOX5, UBXN2B, UBXN4, UCHL1, UCKL1, UCP2, UFD1, UFM1, UGGT1, ULBP1, UNC119, UNC50, UNC5B, USF2, USO1, USP11, USP16, USP34, USP47, USP5, UTY, UVSSA, VAMP5, VAMP8, VASP, VAV1, VCAN, VDR, VEZF1, VILL, VMA21, VNN1, VOPP1, VPS13D, VPS26C, VPS45, VPS4B, VSIR, VTI1A, VTI1B, WAS, WASF2, WBP2, WDFY3, WDFY4, WDR1, WDR19, WDR45, WDR48, WDR81, WFDC2, WFS1, WIPI1, WLS, WNK1, WNT5B, WTAP, WWP2, XKR8, XPNPEP1, YIPF1, YIPF3, YIPF5, YKT6, YLPM1, YPEL3, YWHAH, ZBTB1, ZBTB22, ZBTB3, ZBTB4, ZCCHC18, ZDHHC20, ZDHHC23, ZDHHC3, ZDHHC9, ZEB1, ZFAND6, ZFP2, ZFYVE1, ZIC1, ZMAT3, ZMYM5, ZMYND11, ZNF250, ZNF418, ZSWIM7, ZWINT
